Gene lists read by software from the paper's tables and supplementary files (Rummagene). Names were converted to human gene symbols, whatever the organism studied; row order is not kept.

Genes (8): MUC5B, MUC2, MUC1, MUC17, MUC12, MUC4, MUC6, MUC5AC
Column: ijms-22-13642.nxml--Gene
Caption: The mucins can be classified into two groups: transmembrane mucins and gel-forming mucins [3] (**Table 1**)  Human mucins typeMUC5ACMUC6MUC2MUC5BMUC1MUC3A/BMUC4MUC12MUC13-15MUC17MUC20-21

Paper: PMC8707880
